Paper: PMC3424007
Gene lists read by software from the paper's tables and supplementary files (Rummagene). Names were converted to human gene symbols, whatever the organism studied; row order is not kept.

Column: OXIMED2012-390385.nxml--Gene_symbol
Caption: with CA and ICC. This list included five overexpressed genes and twelve underexpressed genes (**Table 6**)  Common differentially expressed genes in HT29 treated-cellsFSTSULT1B1EPORHINT3STAT5BGLSPPP3R1ATF2SLC4A7MARCH3TBL1XR1SAP30LFGD4ZDHHC20ZDHHC21FAM76BCLK4
Genes (15): FGD4, MARCHF3, SAP30L, ZDHHC20, GLS, TBL1XR1, HINT3, FST, ZDHHC21, EPOR, PPP3R1, FAM76B, SULT1B1, CLK4, SLC4A7
